Paper: PMC10081955
Gene lists read by software from the paper's tables and supplementary files (Rummagene). Names were converted to human gene symbols, whatever the organism studied; row order is not kept.

Column: v1.xml-Table_2-Unnamed_0
Genes (10): ATM, BRCA1, BRCA2, CHEK2, HOXB13, MSH2, MSH6, PALB2, PMS2, TP53
